Paper: PMC12062448
Source: Rummagene, which extracts columns of genes from supplementary tables. Genes are given as human symbols even where the study used another organism, and not in the table's order.

Column: 41467_2025_59440_MOESM4_ESM.xlsx-Supplementary_Fig_6b-Gene
Genes (447): PARP1, RPN2, SEC22B, MYH14, PSMC2, KCMF1, PHGDH, DDX17, ZNF512B, ATAD3B, MATR3, TUBB6, CSNK2B, COPG2, UBE2U, IMPDH2, SERPINB12, RPL5, H2AZ2, FCRL2, GYS1, CYB5R3, S100A7, SEC61B, CCT3, TMOD3, PHB2, PCMT1, RPL7A, PLEC, LASP1, GPX1, RBM25, DCD, TMEM33, EEF1D, RPS5, IMMT, TXN, CAV1, RAB39A, ENO2, ALYREF, C1QB, SH3PXD2B, HSP90AA1, CCT5, PCBP2, RPL28, PSMA2, RPS3, TARDBP, SEC23A, PRPF19, MRM3, KPNB1, PABPC1, CYC1, YWHAG, XRCC5, CALML5, ARHGAP24, SHMT1, LDHA, ACTA1, CCT4, GAPDH, SRSF1, HSPA8, DSP, TPM1, DLAT, HSD17B12, LTF, ANXA1, RPL17, TUBB2B, H2BC13, HSP90AB1, NDUFB5, CSTA, PAICS, MCM6, C4A, TUBB8, SERPINB3, CASP14, HSP90B1, KRT6B, GANAB, PGAM5, HNRNPH1, MTCH2, RPL4, VDAC1, MGST3, YWHAB, SEC23B, RHOC, ASPH, NME2, FUS, YWHAZ, PFKM, EEF1G, HMGB1, FASN, CALU, SDF2, CFL1, HK1, TUBA1A, CAVIN1, RPLP0, C2CD2L, TRIM21, RPS15A, CAT, RHOG, MYO1E, MYO1B, SLC25A11, S100A14, HNRNPH2, HPX, CCT6A, DNPEP, SDHA, CSE1L, H2AC14, RAB10, PRDX1, NMT1, RPS10, PABPC4, TGM3, CPT1A, RPS2, AP3B1, S100A11, HNRNPA1, RPL30, SFN, ANXA2, EEF1B2, SFPQ, ADGRG1, PSMA1, RPL22L1, C9orf72, FLNA, SF1, PIP, RPL9, SFXN1, MCM3, RPL24, RHOA, RPS9, ATOH1, NAMPT, PEF1, FLNC, EWSR1, MYH9, ANXA5, HSPA9, HNRNPF, SQOR, CDC42, TAF15, EIF4A1, CTTN, PGK1, DNAJA2, RPS7, ALDH16A1, ATAD3A, PDE4DIP, DBT, DNAJB11, P4HB, PPIA, CDC5L, RPL3, RPL27, MYL6, XRCC6, PPP2R2A, YWHAQ, ATP5MF, KRAS, TPI1, H4C1, SND1, ACTN1, CCT2, ACTB, SERPINB2, PDCD6, NONO, ATP5F1B, RPL10, EIF3L, SLC25A6, C8A, PHB1, MCM4, KRT1, DRG1, FABP5, RPLP2, RIF1, SLC25A12, SERPINH1, FARSA, IGF2BP3, EIF2S1, HNRNPR, DSG1, INTS3, KHDRBS1, PLBD2, PDIA6, VCP, RPS6, KPRP, UQCRC2, PRPS2, CPNE1, LOC102724971, RPL18A, NPM1, RPS14, TUBB4B, ARF3, YWHAH, PCBP1, RPS18, RAB5A, RPL22, OCIAD2, TUBA1B, TPM3, DSC3, TUBB3, SLC25A13, LGALS3BP, RAB18, TRIO, EIF3J, TPP1, H2AC6, ARPC4, APOA1, SLC25A5, DDX5, RPL7, GLIS3, TGM2, MCMBP, SLC25A10, HSPB1, S100A9, RPS23, EIF2S3, PFKP, IGLL5, MYO1C, HDLBP, EEF1A1, TRIM4, SLC25A22, RPS13, RPS27, SFXN3, HNRNPA3, PSMD1, RPS4X, COPB1, USP44, TMCO1, ACLY, LRP5, HNRNPK, AHCY, RPL23A, SLC25A3, CAD, LGALS1, PKP1, LRRC59, S100A8, SARNP, PRICKLE2, TCP1, TUBB, CLTC, DNAJC10, CAPZB, RPL38, PPIB, S100A6, SRSF3, HSPA5, LYZ, RAB1A, PKM, MYL12A, DPM1, VPS41, RAB1B, RBMX, GFPT2, NUBP2, MCM7, PSMD2, ARG1, DDOST, HNRNPM, RPL14, RPL13, ABCF2, PRDX2, ARF4, PFKL, UBA52, SSBP1, CFP, RPL11, HNRNPC, TUBA4A, RPL10A, RPS19, SBSN, RPS11, RPN1, EIF3I, RAB2A, RPL12, RUVBL2, XPO1, HNRNPH3, LACRT, H1-6, RAN, RPS16, CAMK2D, RTRAF, DHX15, ERLIN2, TECR, MVP, HNRNPU, HSPD1, RPS15, GFM2, SLC25A1, RAB31, RPSA, JUP, ATP1A3, PUF60, AMFR, TGM1, CP, PDIA3, FGG, RAP1B, DDX3X, LGALS3, RPS20, CLTA, ENO1, FBL, ATP5F1A, FGB, YWHAE, DDX39A, GNAI3, RPS8, DDX1, AZGP1, SEC31A, CCT7, C1QA, CAVIN3, PRSS3, RTCA, ATP5F1C, DSC1, YBX1, FER, CAPZA1, ATP5PO, HNRNPA2B1, TFG, DLST, HADHA, LCN1, CST1, MCM5, TMED10, TPM4, RAB7A, GSTP1, RPL32, RPL19, RPL23, RUVBL1, CDSN, C3, MAP1B, VIM, CCT8, TUFM, EEF2, BLMH, LGALS7, SYNCRIP, MYL1, PRPSAP1, CSTB, RAB14, RAC2, ABCE1, CNDP2, MAP4, RAB11FIP5, TKT, EIF3D, POF1B, PSMC4, RAB5C, CKAP4, CALR, LMNA, BRD8, CANX, RAB8A, C5, MTHFD1, ALDOA, NUCLEOLIN, LBP, RPL8, DHX9

Column: 41467_2025_59440_MOESM4_ESM.xlsx-Supplementary_Fig_6c-Gene
Genes (95): VIM, YWHAZ, VCP, TUBB3, HNRNPM, HNRNPC, C3, YWHAE, CFL1, ANXA2, SLC25A5, RAN, RPLP0, TUBA1B, YWHAH, EEF2, DSG1, EEF1G, HSPA8, PKM, TUBA1A, MCM7, MVP, ARF3, EEF1A1, YWHAG, FLNC, ENO1, TUBB8, MYH9, KRT1, H2BC13, HSP90AB1, UBA52, GAPDH, TUBB, HNRNPA2B1, JUP, HSPA5, ATP5F1B, RAB7A, CSTA, YWHAQ, FCRL2, PLBD2, HSP90AA1, DSP, TPM4, ANXA1, HSPA9, HNRNPH3, UBE2U, FLNA, HSPB1, H2AC14, LDHA, PRDX1, LBP, MYH14, RPS3, TRIM4, H4C1, YWHAB, PABPC1, P4HB, SQOR, TUBB4B, MYL12A, PFKP, HNRNPH1, TUBA4A, LYZ, MYL6, LGALS1, ATAD3A, HNRNPU, CLTC, FABP5, C2CD2L, ATP5F1A, CDC5L, TUBB6, TUFM, ACTB, IGLL5, FUS, ACTA1, SFXN3, NPM1, PDE4DIP, HNRNPA1, RPS18, HSPD1, KRT6B, PDIA6
